Paper: PMC4678202
Gene lists read by software from the paper's tables and supplementary files (Rummagene). Names were converted to human gene symbols, whatever the organism studied; row order is not kept.

Column: fgene-06-00342.nxml--Gene_Name
Caption: Table **1**  Details of primers used for qRT-PCRSOCS1SOCS2SOCS3SOCS4SOCS5RPLP0
Genes (6): RPLP0, SOCS1, SOCS2, SOCS3, SOCS4, SOCS5
